Paper: PMC6349937
Source: Rummagene, which extracts columns of genes from supplementary tables. Genes are given as human symbols even where the study used another organism, and not in the table's order.

Column: 41467_2018_8205_MOESM5_ESM.xlsx-TFs-Antibody
Caption: modifications and transcription factors (TFs) in this study were downloaded from ENCODE (Supplementary Data **2**)  Supplementary Data 2
Genes (21): EP300, ATF2, SUZ12, BRF1, RFX5, CBX3, HDAC6, CTCF, KDM1A, BDP1, BRD4, CHD4, CBX2, SMAD1, NFXL1, ATF1, SMARCE1, CBX8, CHD1, SETDB1, EZH2
